Gene lists read by software from the paper's tables and supplementary files (Rummagene). Names were converted to human gene symbols, whatever the organism studied; row order is not kept.

Genes (5): GZMB, IL13, IL2, IL4, IL5
Column: jciinsight-8-172658-s012.xlsx-Fig_3C-TNFa
Caption: Supporting data values

Genes (564): A2M, ABHD5, ABL2, ACP5, ACSL1, ACTB, ACTG1, ADAP2, ADGRE5, ADORA2A, AGFG1, AGO2, AHNAK, AHR, AKAP13, AKR1B1, ALCAM, ANPEP, ANXA2, ANXA4, ANXA5, AP1S2, AP2S1, APLP2, APOBEC3A, APOC1, APOC2, APOE, AQP9, AREG, ARFGAP3, ARHGAP18, ARL5A, ATF3, ATOX1, ATP13A3, ATP2B1, ATP5MC1, ATP5MC3, ATP5MF, ATP5MK, ATP5PF, ATP6V0B, ATP6V1F, ATP6V1G1, B4GALT5, BACH1, BAG3, BASP1, BCAP31, BCAS2, BCL3, BHLHE41, BID, BMP2K, BTG1, BTG2, C19orf38, C1QA, C1QB, C1QC, C3, C3AR1, CADM1, CALHM6, CALM1, CALM3, CALR, CANX, CAPG, CAPN2, CARD16, CARD19, CCL20, CCL3L1, CCL4L2, CCNL1, CCR1, CCT5, CD300E, CD36, CD44, CD48, CD52, CD55, CD63, CD68, CD69, CD74, CD81, CD83, CD9, CD93, CDA, CDC42EP3, CEBPA, CEBPD, CELF1, CFL1, CFLAR, CFP, CHMP1B, CHORDC1, CKS2, CLEC12A, CLEC5A, CORO1A, COTL1, COX20, COX6C, COX7A2, COX7B, COX8A, COXFA4, COXFA4L3, CPD, CPM, CPPED1, CREM, CRIP1, CSF1R, CSF3R, CSGALNACT2, CST6, CSTA, CSTB, CTNNB1, CTSB, CTSC, CTSD, CTSL, CTSS, CTSZ, CXCL2, CXCL3, CXCL8, CXCR4, CYBB, CYP1B1, DAB2, DAD1, DBI, DDIT3, DENND3, DENND5A, DMXL2, DNAAF1, DNAJA1, DNAJB1, DNAJB6, DNASE2, DOT1L, DUSP1, DUSP2, DUSP6, DYNLL1, EAF1, ECE1, EGR1, EHD1, EHD4, EIF1B, EIF4A2, ELL2, EMP3, ENG, ENO1, EREG, ETS2, EZR, FABP5, FAM107B, FBP1, FCAR, FCGR1A, FCGR2A, FCGR3A, FCN1, FGL2, FGR, FLNA, FN1, FOLR2, FOS, FOSB, FOXO3, FPR1, FPR3, FTL, GADD45A, GADD45B, GAPDH, GAPT, GBP1, GCHFR, GIMAP4, GK, GMFG, GNG5, GOLIM4, GPCPD1, GPNMB, GPR132, GPR183, GPR34, GPR65, GPX4, GRN, GSN, GTF3C6, H1-10, H1-2, H4C3, HAMP, HERPUD1, HES1, HGF, HIF1A, HLA-DMA, HLA-DMB, HLA-DPA1, HLA-DPB1, HLA-DQA1, HLA-DQA2, HLA-DQB1, HLA-DRA, HLA-DRB1, HLA-DRB5, HMOX1, HNRNPA2B1, HNRNPU, HSP90AA1, HSP90AB1, HSP90B1, HSPA1A, HSPA1B, HSPA5, HSPA6, HSPA8, HSPB1, HSPD1, HSPE1, HSPH1, HTRA1, ICAM1, ICAM3, ID2, IER2, IER3, IER5, IER5L, IFI16, IFI30, IFIT2, IFIT3, IFITM2, IFNGR2, IFRD1, IGSF6, IL10, IL18, IL1B, IL1RN, IL4I1, IL6R, INSIG1, IQSEC1, IRAK1, IRF2BP2, ISCU, ISG15, ITGA5, ITGAX, ITM2B, JAML, JARID2, JPT1, JUN, JUNB, KCTD12, KDM6B, KLF10, KLF2, KLF4, KLF6, KYNU, LDHA, LDLR, LGALS1, LGALS2, LGALS3, LGMN, LILRA5, LIMD2, LIPA, LMNA, LPAR6, LPCAT1, LPL, LRRFIP1, LRRK2, LST1, LTC4S, LY96, LYST, LYZ, MAF, MAFB, MANF, MAP2K3, MAP3K8, MAP4K4, MAPK6, MARCKSL1, MARCO, MCEMP1, ME2, MED13L, MEF2A, MEF2C, METRNL, METTL9, MFSD1, MGAT4A, MGST3, MICOS10, MICOS13, MIF, MIS18BP1, MNDA, MPEG1, MS4A4A, MS4A6A, MS4A7, MSR1, MT2A, MTSS1, MYDGF, MYL6, MYO1F, MYO1G, MYO9B, NAF1, NBPF19, NCEH1, NCF1, NDRG1, NDUFA13, NDUFB2, NDUFS5, NDUFS6, NEU1, NFAT5, NFE2L2, NFKB1, NHP2, NINJ1, NLRP3, NME1, NME2, NOP10, NOTCH2, NPC2, NPL, NPM1, NR4A1, NR4A2, NR4A3, NRIP1, NRP2, NUCKS1, NUMB, NUPR1, OLFML3, OLR1, OSTC, OTUD1, P2RY13, P4HB, PDGFB, PDIA3, PDIA4, PDIA6, PDK4, PDXK, PELI1, PFN1, PHB1, PHLDA1, PHPT1, PKM, PLAC8, PLAU, PLAUR, PLCG2, PLD3, PLEC, PLIN2, PLP2, PLTP, PLXDC2, PMAIP1, PNP, PNPLA8, PNRC1, POLR2L, POMP, POU2F2, PPIA, PPIB, PPIF, PPP1R14B, PRDM1, PRDX1, PRKAG2, PSAP, PSMB9, PSME2, PTGER2, PTGER4, PTGS2, PTMS, PTPN1, PTPRC, PURB, QSOX1, RABGEF1, RAC2, RALA, RANBP2, RASGRP3, RASSF4, RB1, RB1CC1, RBP7, REL, RETN, RGS1, RGS10, RGS2, RHOB, RIOK3, RIPOR2, RNASE1, RNF213, RPS27L, RYBP, S100A10, S100A11, S100A12, S100A4, S100A6, S100A8, S100A9, SAMHD1, SAMSN1, SAP30, SCARB2, SCIMP, SDC2, SDF2L1, SDS, SEC61G, SELENOP, SELL, SEMA6B, SERF2, SERPINB1, SERPINB2, SERPINB9, SERPINF1, SGK1, SH3BGRL3, SH3BP2, SH3BP5, SLC11A1, SLC1A3, SLC20A1, SLC25A37, SLC2A3, SLC2A6, SLC43A2, SLC7A5, SLCO2B1, SLIRP, SMAD3, SMAD7, SNN, SNX10, SNX18, SNX6, SNX9, SOD2, SPAG9, SPCS2, SPP1, SRGN, SRSF7, SSR3, ST14, ST3GAL1, STK10, STMN1, STXBP2, SYNJ2, TAGLN2, TALDO1, TAMALIN, TCOF1, TGFBI, THBS1, TIMM8B, TIMP1, TJP2, TKT, TLR2, TMBIM6, TMED10, TMEM14C, TMSB4X, TNFAIP3, TNFAIP8, TNFRSF1B, TNFSF10, TNIP1, TOMM5, TPI1, TPM4, TRA2B, TRAF1, TREM1, TREM2, TSC22D3, TUBA1B, TUBA1C, TUBB, TXNDC17, TXNIP, UBB, UBE2J1, UBL5, UPP1, UQCR10, USP12, VAMP5, VAMP8, VCAN, VDAC1, VMP1, VSIG4, VSIR, WARS1, WSB1, XAF1, YBX1, YWHAH, ZBTB43, ZBTB7A, ZEB2, ZFAND2A, ZFP36, ZFP36L1, ZFP36L2, ZNF331
Column: jciinsight-8-172658-s009.xlsx-merged_156_Markers_Harmony_inte-gene
Caption: Supplemental table 2

Genes (18): CCL11, CCL2, CCL3, CCL4, CXCL10, CXCL11, CXCL13, CXCL9, IL10, IL15, IL17A, IL18, IL2, IL4, IL6, IL7, S100B, VEGFA
Column: jciinsight-8-172658-s008.xlsx-A_Plasma-Unnamed_0
Caption: Supplemental table 1

Genes (347): ABCA1, ABL1, ACE2, ACOD1, ADAM17, ADAM9, ADH5, AGTR1, AHSG, AKAP1, AKAP8, ANKRD1, APCS, APOE, ARL8B, AVP, AVPR1B, AXL, AZU1, BCL10, BPIFA1, CACTIN, CAMP, CAV2, CCL8, CCNK, CCNT1, CCR5, CCR7, CD14, CD180, CD209, CD36, CD4, CD6, CD74, CD80, CD81, CD86, CD96, CDC73, CDK4, CDK9, CEBPB, CFHR5, CFL1, CH25H, CHD1, CHMP2A, CHMP2B, CHMP4B, CHMP4C, CHMP5, CHMP6, CHMP7, CLDN1, CLDN6, CLEC4G, CLEC5A, CLEC7A, CLPB, CMPK2, CPS1, CSF1R, CTDP1, CTR9, CTSB, CTSG, CTSL, CXCL1, CXCL10, CXCL6, CXCL8, CYP27B1, DAB2IP, DAG1, DDB1, DDX39B, DEFA1B, DEFA4, DEFB1, DHCR24, DPP4, DUSP10, DYNLT1, ELANE, EP300, EPS15, ERBIN, EXOC2, EXOC7, F2, F2R, F2RL1, FAU, FBXL2, FCER2, FCN1, FCN3, FER, FGB, FMR1, FN1, FUCA2, GAPDH, GAS6, GCH1, GFI1, GIT1, GPR15, GPX1, GRK2, GSN, H2BC11, HAVCR2, HDAC1, HLA-E, HMGA2, HMGB2, HP, HPN, HRG, HS3ST5, HSP90AB1, HYAL2, ICAM1, IDO1, IFI27, IFIT1, IFNG, IGF2R, IL10, IL12A, IL12B, IL12RB2, IL1B, IL23R, IL37, IL6, INPP5K, INS, INSR, IRAK1, IRAK3, IRF3, IRF8, IST1, ITGAV, ITIH4, JAK2, JCHAIN, JUN, KCNJ8, KLK3, KLK5, KLK8, KLRK1, LBP, LDOC1, LEF1, LIAS, LRRC15, LTF, LY96, MALT1, MAML1, MAPK1, MAPK14, MAPK3, MAPK8, MAPKAPK2, MAPKAPK3, MARCHF2, MID2, MRC1, MX1, MYD88, NECTIN1, NECTIN2, NECTIN4, NFKB1, NFKBIA, NFKBIB, NFKBIL1, NLRP1, NLRP6, NLRP7, NOCT, NOD2, NOS1, NOS2, NPC1, NR1D1, NR1H3, NR1H4, NRP1, NUCKS1, NUGGC, OAS1, OTUD5, P4HB, PAF1, PC, PDCD1LG2, PDCD4, PDE4B, PELI1, PF4, PGC, PGLYRP2, PGLYRP3, PHB1, PHB2, PIKFYVE, PLA2G1B, PLA2G6, PLAA, PLCG2, PLG, PLSCR3, PLSCR4, PML, POU2F3, PPIB, PRDX3, PRF1, PRKN, PSMB8, PSMC3, PTAFR, PTGER1, PTGER4, PTGFR, PTGIR, PTX3, PYCARD, RAB7A, RAB9A, RARA, REG3G, RELA, REST, RHOA, RIPK2, RNASE6, RNASE7, RNF135, RPS6KA3, RRP1B, S100A14, S100A8, SAP30, SAP30BP, SBNO2, SCARB1, SCNN1B, SEMG2, SENP7, SERPINE1, SFTPD, SIGLEC1, SIVA1, SLC11A1, SLC3A2, SLPI, SMAD6, SMARCA4, SMARCB1, SMPD1, SNCA, SNW1, SNX3, SP1, SPINK5, SRR, STAP1, SYK, TAB2, TAF11, TARDBP, TBC1D20, TBXA2R, TF, TFAP4, THOC1, THOC2, THOC3, THOC5, THOC6, THOC7, TICAM1, TIRAP, TLR4, TMEM41B, TMPRSS2, TMPRSS4, TNF, TNFAIP3, TNFRSF11A, TNFRSF1B, TNFSF4, TNIP1, TNIP3, TPCN1, TPCN2, TRAF6, TRIB1, TRIM10, TRIM11, TRIM13, TRIM14, TRIM15, TRIM21, TRIM22, TRIM26, TRIM28, TRIM32, TRIM35, TRIM38, TRIM41, TRIM59, TRIM6, TRIM68, TRIM8, TSG101, TUSC2, TYRO3, UMOD, UPF1, UVRAG, VAMP8, VAPA, VIM, VPS18, VPS37B, VPS4B, WDR83, WNT5A, XBP1, XPR1, YTHDC2, ZBED1, ZC3H12A, ZDHHC1, ZFP36, ZNF502, ZNF639
Column: jciinsight-8-172658-s010.xlsx-Supplemental_Table_2-Viral_Bacterial
Caption: Supplemental table 3

Genes (35): ANXA1, BCL3, CCR2, HAVCR2, HLX, HRAS, IL12B, IL12RB1, IL18, IL18BP, IL18R1, IL1B, IL1R1, IL23A, IL23R, IL27, IL27RA, IL33, IL33R, IL4R, LEF1, MTOR, NLRP10, PLA2G4A, RELB, RIPK2, SEMA4A, SLC11A1, SOCS5, SPN, STAT6, TBX21, TCIRG1, TMEM98, TRAF6
Column: jciinsight-8-172658-s010.xlsx-Supplemental_Table_2-TH1
Caption: Supplemental table 3

Genes (485): ABL1, ACKR1, ACKR3, ACKR4, ACTN4, ADAM10, ADAM15, ADAM17, ADAMTS1, ADAMTS10, ADAMTS4, ADAR, ADIPOQ, AIM2, AKT1, ALPK1, ANGPT1, ANKRD17, AP3B1, APOA1, APPL1, APPL2, ARG1, ARRB2, AXL, BAD, BBS4, BCAR1, BCL10, BMP6, BPIFB1, C1QBP, C1QTNF4, CACTIN, CARD14, CASP4, CCDC3, CCL16, CCL17, CCL18, CCL20, CCL23, CCL26, CCL7, CCN2, CCR1, CCR10, CCR2, CCR3, CCR4, CCR6, CCR7, CCR8, CCR9, CCRL2, CD14, CD180, CD300A, CD300LF, CD36, CD4, CD40, CD40LG, CD44, CD6, CD63, CD70, CD74, CDC42, CDH17, CDIP1, CHMP4C, CIB1, CIB2, CLDN18, CLEC4E, CLEC6A, CLEC7A, CLPB, CNTFR, COL3A1, COLEC12, CSF1, CSF1R, CSF2, CSF2RB, CSF3R, CTNNA1, CTR9, CUL3, CX3CL1, CXCL1, CXCL10, CXCL11, CXCL12, CXCR2, CXCR3, CXCR4, CXCR5, CYBA, CYLD, DAB2IP, DCST1, DDX3X, DDX60, DEFB114, DHX58, DMTN, DOK1, DUOX1, ECM1, EDA2R, EDN1, EDN2, EGR1, EMP2, EPG5, EPOR, EREG, ESR1, EXT1, F2RL1, FADD, FCN1, FCRL3, FER, FERMT1, FERMT2, FERMT3, FFAR2, FGR, FLNA, FLOT1, FN1, FOXC1, FOXO3, FUT8, FYB1, FYB2, GAS6, GFI1, GHR, GPATCH3, GPR35, GPR75, GPS2, GRAMD4, GREM2, H2BC11, HAVCR2, HIF1A, HIPK1, HPS5, HPX, HSP90AB1, IFI27, IFI35, IFNAR1, IFNAR2, IFNB1, IFNG, IFNGR1, IFNGR2, IFNK, IKBKB, IKBKE, IL12RB1, IL13RA1, IL13RA2, IL15, IL15RA, IL17A, IL17F, IL17RA, IL17RB, IL17RE, IL18, IL18R1, IL18RAP, IL1A, IL1B, IL1R1, IL1R2, IL1RAP, IL1RAPL2, IL1RN, IL20RA, IL21R, IL2RA, IL2RB, IL33, IL34, IL36RN, IL37, IL4R, IL5RA, IL6, IL6R, IL6ST, IL7, IL7R, ILK, ILKAP, INAVA, IRAK1, IRAK2, IRAK3, IRAK4, IRF1, IRF2, IRF3, IRF4, IRF5, IRF6, IRF7, IRF8, IRF9, ISG15, ITGA10, ITGA11, ITGA2, ITGA2B, ITGA5, ITGA6, ITGA7, ITGA9, ITGAE, ITGAV, ITGB1, ITGB1BP1, ITGB2, ITGB3, ITGB4, ITGB5, ITGB6, ITGB7, ITGB8, JAK1, JAK2, JAK3, KIT, KLRD1, KLRK1, LACC1, LACRT, LBP, LEPR, LGR4, LIFR, LIMS1, LIMS2, LOXL3, LRRC19, LSM14A, LTF, LY86, LY96, LYN, MADCAM1, MALT1, MAPK1, MAPK14, MAPK3, MAPKAPK2, MAPKAPK3, MAVS, MBL2, MED1, METTL3, MFHAS1, MKKS, MMP12, MPIG6B, MTDH, MUL1, MX1, MYD88, MYO1G, NAIP, NFKBIA, NFKBIL1, NKIRAS1, NKIRAS2, NLRC5, NLRP6, NLRX1, NMI, NOD1, NOD2, NOL3, NOP53, NOTCH1, NPLOC4, NR1D1, NR1H3, NR1H4, NRP1, NUMBL, OAS1, OAS2, OAS3, OASL, OTOP1, OTUD4, OTULIN, OXSR1, PADI2, PAFAH1B1, PARP14, PARP9, PDGFB, PELI1, PELI3, PF4, PHACTR4, PHB1, PHB2, PIAS4, PIK3AP1, PJA2, PLCB1, PLCG2, PLEK, PLVAP, PPP2CB, PRAM1, PRKCA, PRKCE, PRKN, PRLR, PSMA1, PSMA4, PSMA5, PSMA6, PSMA7, PSMA8, PSMB1, PSMB2, PSMB3, PSMB4, PSMB5, PSMB7, PSMB8, PSMB9, PTAFR, PTK2B, PTN, PTPN11, PTPN2, PTPN22, PTPRA, PTPRC, PUM1, PUM2, PYCARD, PYDC1, RAB11FIP2, RAB7B, RCC2, RELA, RFFL, RFTN1, RIOK3, RIPK1, RIPK2, RNF113A, RNF125, RNF135, ROBO1, RPS6KA3, RPS6KA4, RPS6KA5, RRAGA, RSAD2, RTN4, S100A14, SAMHD1, SARM1, SASH1, SCIMP, SEC14L1, SEMA7A, SH2B2, SH2B3, SHARPIN, SLC15A4, SLC1A1, SLC2A10, SLC33A2, SLIT2, SLIT3, SMAD4, SOCS1, SOCS5, SPATA2, SPHK1, SPI1, SRC, STAP1, STAT1, STAT2, STAT3, STAT4, STAT5B, STAT6, STING1, STK39, SYK, TASL, TBK1, TEC, TGFB1, THY1, TICAM1, TIFA, TIMP1, TIRAP, TKFC, TLN1, TLR1, TLR10, TLR2, TLR3, TLR4, TLR5, TLR6, TLR7, TLR8, TLR9, TNF, TNFAIP3, TNFRSF11A, TNFRSF13C, TNFRSF17, TNFRSF1A, TNFRSF1B, TNFSF11, TNFSF13B, TNFSF18, TNIP1, TNIP3, TP53, TRAF2, TRAF3, TRAF3IP2, TRAF5, TRAF6, TRAIP, TREM2, TRIB1, TRIL, TRIM15, TRIM32, TRIM41, TRIM44, TRIM56, TRIM6, TTLL12, TXNDC17, TYK2, TYRO3, UBE2K, UFD1, UMOD, UNC93B1, USP15, USP27X, VAV1, VRK2, WBP1L, WDFY1, WNK1, WNT5A, XCR1, XIAP, YAP1, YTHDF2, YTHDF3, ZBP1, ZC3H15, ZCCHC3, ZDHHC5, ZFYVE19, ZNF304, ZYX
Column: jciinsight-8-172658-s010.xlsx-Supplemental_Table_2-Cell_Signaling
Caption: Supplemental table 3

Genes (411): ABCD1, ABHD12, ABI3BP, ACER3, ACKR1, ACKR2, ACVR1, ADA, ADAM8, ADAMTS12, ADCY1, ADCY2, ADCY3, ADCY4, ADCY5, ADCY6, ADCY7, ADCY8, ADIPOQ, ADORA1, ADORA2B, AFAP1L2, AGER, AGTR2, AHSG, AKNA, AKT1, ALOX15, ALOX5, ALOX5AP, ANKRD42, ANXA1, AP3B1, APOA1, APOD, APOE, APP, APPL1, APPL2, ASH1L, AXL, B4GALT1, BAP1, BCL6, BDKRB2, BMP2, BMP6, BMPR1B, BST1, C1QTNF12, C2CD4A, C2CD4B, C3, C5, C5AR2, CALCA, CAMK2N1, CARD9, CASP4, CCL1, CCL13, CCL16, CCL17, CCL18, CCL19, CCL20, CCL22, CCL23, CCL24, CCL25, CCL26, CCL27, CCL28, CCL5, CCL7, CCL8, CCN3, CCN4, CCR1, CCR2, CCR3, CCR4, CCR5, CCR7, CD14, CD200R1, CD200R1L, CD28, CD40, CD40LG, CD47, CD6, CD81, CDH5, CEBPB, CELA1, CHI3L1, CHIA, CHID1, CLEC7A, CLOCK, CMA1, CMKLR1, CRH, CRHBP, CSF1, CSF1R, CSRP3, CX3CL1, CXCL1, CXCL10, CXCL11, CXCL12, CXCL14, CXCL17, CXCR3, CXCR6, CYBA, CYLD, CYP26B1, CYSLTR1, DAGLA, DAGLB, DEFB114, DNASE1, DNASE1L3, DPEP1, DROSHA, DUOXA1, DUOXA2, DUSP10, ECM1, EIF2AK1, ELANE, ELF3, ENPP3, EPHA2, ESR1, ETS1, F2, F2R, F3, FABP4, FANCA, FANCD2, FASN, FFAR2, FFAR4, FN1, FNDC4, FOXF1, FOXP3, FPR2, FUT7, GATA3, GHRH, GHSR, GIP, GIT1, GPER1, GPR17, GPR32, GPR4, GPS2, GPSM3, GPX1, GRN, HAMP, HGF, HIF1A, HMGB1, HMGB2, HMOX1, HP, HRH4, HYAL1, HYAL2, HYAL3, IDO1, IFI35, IFNG, IGF1, IL10, IL12B, IL13, IL17A, IL17B, IL17C, IL17D, IL17F, IL17RA, IL17RC, IL17RE, IL18, IL1A, IL1B, IL1R1, IL1R2, IL1RN, IL2, IL20RB, IL22RA2, IL23A, IL31RA, IL33, IL33R, IL36A, IL36B, IL36G, IL36R, IL36RN, IL37, IL38, IL4, IL4R, IL5RA, IL6, INS, IRAK2, IRF3, ISL1, ITGB6, ITIH4, JAK2, JAM3, KARS1, KIT, KNG1, KPNA6, KRT1, KRT16, LACC1, LBP, LDLR, LEP, LETMD1, LIAS, LILRA5, LIPA, LOXL3, LPCAT3, LPL, LRFN5, LRRC19, LTA, LYN, MACIR, MAP2K3, MAPK14, MAPKAPK2, MAS1, MCOLN2, MCPH1, MDK, MEFV, METRNL, MFHAS1, MKRN2, MMP26, MMP8, MS4A2, MTOR, MVK, MYD88, NAPEPLD, NDFIP1, NFE2L2, NFKB1, NFKBIA, NFKBIB, NINJ1, NKIRAS2, NLRC3, NLRP1, NLRP10, NLRP12, NLRP6, NLRP7, NLRX1, NMI, NOD2, NOS2, NOTCH1, NOTCH2, NR1D1, NR1D2, NR1H3, NR1H4, NRROS, NT5E, NXPE3, OSM, OTULIN, PARK7, PBK, PBXIP1, PDCD4, PF4, PGLYRP2, PIK3AP1, PJA2, PLA2G10, PLA2G2D, PLA2G3, PLAA, PLCG2, PLD3, PLD4, PLP1, POLB, PPARA, PPBP, PROC, PSMA1, PSMB4, PTAFR, PTGDR, PTGER4, PTGES, PTGFR, PTGIR, PTGIS, PTGS1, PTGS2, PTN, PTPN2, PXK, PYCARD, RABGEF1, RARRES2, RASGRP1, RB1, RBPJ, REL, RELA, RHBDD3, RICTOR, RIPK1, RORA, S100A8, S100A9, S1PR3, SBNO2, SCN9A, SCNN1B, SCYL3, SELP, SEMA7A, SERPINE1, SETD4, SETD6, SHARPIN, SIGLEC10, SLC11A1, SMAD1, SMAD3, SNCA, SOCS3, SOCS5, SOD1, SPATA2, SPHK1, STAT3, STAT5B, STING1, STK39, SUCNR1, TAC1, TBXA2R, TCIRG1, TGFB1, THBS1, TICAM1, TIMP1, TIPE2, TIRAP, TLR1, TLR10, TLR2, TLR3, TLR4, TLR6, TLR7, TLR8, TLR9, TNC, TNF, TNFAIP3, TNFAIP6, TNFRSF1A, TNFRSF1B, TNFRSF4, TNFSF4, TNIP1, TOLLIP, TRADD, TRAF3IP2, TREM1, TREM2, TRIM55, TRPV4, TUSC2, TYRO3, UMOD, VIP, VNN1, WDR83, WFDC1, WNT5A, ZC3H12A, ZFP36
Column: jciinsight-8-172658-s010.xlsx-Supplemental_Table_2-Inflammation
Caption: Supplemental table 3

Genes (68): AGER, AP1G1, ARRB2, B2M, CADM1, CD160, CD1D, CD1E, CD2, CD226, CD5L, CEBPG, CLEC12B, CR1L, CRTAM, CTSC, CTSH, CYRIB, DNASE1, DNASE1L3, EMP2, FADD, GZMA, GZMB, GZMM, HAVCR2, HLA-E, HPRT1, IL12A, IL12B, IL13, IL18, IL18RAP, IL21, IL23A, IL4, IL7R, JAGN1, KIF5B, KLRD1, KLRK1, LAG3, LEP, LYST, MR1, NCR3, NECTIN2, PIK3R6, PLEKHM2, PPP3CB, PRDX1, PRF1, PTPN6, PTPRC, RASGRP1, RNF19B, SERPINB9, SH2D1A, SLAMF6, SLC22A13, SPI1, SRGN, STAP1, STAT5B, STX7, STXBP2, ULBP3, VAV1
Column: jciinsight-8-172658-s010.xlsx-Supplemental_Table_2-Cytotoxicity
Caption: Supplemental table 3

Genes (888): ABCD1, ABL1, ACKR1, ACKR2, ACKR3, ACKR4, ACTG1, ACTN4, ACTR2, ACTR3, ADAM10, ADAM17, ADAM8, ADAM9, ADAMTS12, ADAMTS7, ADAR, ADCY7, ADCYAP1, ADIPOQ, ADORA2B, ADRA2A, AFAP1L2, AFF3, AGER, AGPAT1, AGPAT2, AIF1, AIM2, AIRE, AKAP8, AKT1, ALAD, ALDH1A2, ALOX15, ALOX5, ANGPT1, ANK3, ANKRD1, ANKRD24, ANKRD42, ANKRD53, ANLN, ANXA1, APC, APOA1, APOA2, APOD, APP, APPL1, APPL2, AQP4, ARFGEF2, ARG1, ARG2, ARHGEF2, ARRB1, ARRB2, ATIC, AVPR2, AXL, AZU1, B2M, BABAM2, BAD, BAG4, BANK1, BAP1, BATF, BBS4, BCL10, BCL2, BCL2L1, BCL3, BIRC2, BRCA1, BST2, BTK, BTN3A1, C1QBP, C1QTNF4, C5, C5AR2, CACTIN, CADM1, CALCOCO2, CARD11, CARD14, CARD9, CASP4, CASP8, CCDC3, CCDC88B, CCL1, CCL11, CCL13, CCL14, CCL16, CCL17, CCL18, CCL19, CCL2, CCL20, CCL21, CCL22, CCL23, CCL24, CCL25, CCL26, CCL27, CCL28, CCL3, CCL4L1, CCL5, CCL7, CCL8, CCR1, CCR10, CCR2, CCR3, CCR4, CCR5, CCR6, CCR7, CCR8, CCR9, CCRL2, CD14, CD160, CD2, CD226, CD244, CD274, CD28, CD33, CD34, CD36, CD3E, CD4, CD40, CD40LG, CD44, CD46, CD47, CD58, CD6, CD70, CD74, CD81, CD83, CD96, CDC34, CDC42, CDC42EP4, CDIP1, CDK4, CDK9, CEBPB, CEBPG, CENPA, CEP55, CGAS, CH25H, CHI3L1, CHIA, CHID1, CHMP4B, CHMP4C, CHUK, CIB1, CIDEA, CIITA, CIT, CKAP2, CLEC4A, CLEC5A, CLEC6A, CLEC7A, CLEC9A, CLNK, CLU, CMKLR1, CNIH4, CNTFR, CNTROB, COL3A1, CORO1A, CRHBP, CRNN, CRTAM, CSF1R, CSF2, CSF2RB, CSF3, CSF3R, CTR9, CUL7, CX3CL1, CX3CR1, CXCL1, CXCL10, CXCL11, CXCL12, CXCL13, CXCL14, CXCL16, CXCL5, CXCL6, CXCL8, CXCL9, CXCR1, CXCR2, CXCR3, CXCR4, CXCR5, CXCR6, CYBA, CYLD, CYP27B1, CYRIB, DAB2IP, DAPK1, DCST1, DCSTAMP, DDIT3, DDX1, DDX3X, DEFB1, DEFB114, DENND1B, DHX33, DHX36, DHX58, DHX9, DICER1, DLG1, DOCK2, DOCK8, DPYSL3, DUOX1, DUSP1, E2F8, ECM1, ECT2, EDA, EDA2R, EDN1, EDN2, EFHC1, EFHC2, EGR1, EIF2AK2, ELANE, EPHB2, EPOR, EPRS1, EPX, ERAP1, ERBIN, EREG, F2, F2R, F2RL1, F3, FABP4, FADD, FASLG, FASN, FCN1, FER, FFAR2, FGR, FLOT1, FOXC1, FOXF1, FOXH1, FOXJ1, FOXO3, FOXP3, FRMD8, FZD4, FZD5, G3BP1, GAPDH, GAS6, GATA3, GBA1, GBP3, GBP7, GCH1, GDF2, GFI1, GHR, GHSR, GIPC1, GLMN, GPD1, GPER1, GPR18, GPR35, GPR75, GPS2, GPSM3, GREM2, GSDMD, GSDME, GSN, GSTP1, H2BC11, HAS2, HAVCR2, HAX1, HCLS1, HDGF, HFE, HGF, HHLA2, HIF1A, HIPK1, HK1, HLA-E, HMGB2, HMHB1, HPX, HRAS, HSP90AB1, HSPA5, HSPB1, HTR2B, HTRA2, HYAL1, HYAL2, HYAL3, IDO1, IFI16, IFI27, IFIT1, IFIT2, IFIT3, IFNA10, IFNA13, IFNA14, IFNA16, IFNA6, IFNA8, IFNAR1, IFNAR2, IFNB1, IFNG, IFNGR1, IFNGR2, IFNK, IFNL1, IFNW1, IGBP1, IGF1, IKBKB, IKBKE, IL10, IL11, IL12A, IL12B, IL12RB1, IL12RB2, IL13, IL13RA1, IL13RA2, IL15, IL15RA, IL17A, IL17B, IL17F, IL17RA, IL17RB, IL17RC, IL17RD, IL17RE, IL17REL, IL18, IL18R1, IL18RAP, IL1A, IL1B, IL1R1, IL1R2, IL1RAP, IL1RAPL2, IL1RN, IL2, IL20, IL20RA, IL20RB, IL21, IL21R, IL22RA2, IL23A, IL23R, IL26, IL27, IL27RA, IL2RA, IL2RB, IL3, IL33, IL33R, IL34, IL36A, IL36B, IL36G, IL36R, IL36RN, IL37, IL38, IL4, IL4R, IL5, IL5RA, IL6, IL6R, IL6ST, IL7, IL7R, IL9, IL9R, ILK, ILRUN, IMPDH2, INAVA, INCENP, INPP5D, INPP5K, INS, IRAK1, IRAK2, IRAK3, IRAK4, IRF1, IRF2, IRF3, IRF4, IRF5, IRF6, IRF7, IRF8, IRF9, ISG15, ISL1, ITCH, ITIH4, ITK, JAK1, JAK2, JAK3, KCNH7, KEAP1, KIF20A, KIF20B, KIF4A, KIF4B, KIF5B, KIFBP, KIT, KLF4, KLHDC8B, KLRK1, KPNA6, KYNU, LACC1, LAMP3, LBP, LDLRAP1, LEF1, LEP, LEPR, LIFR, LILRA5, LOX, LPL, LRCH1, LSM14A, LSP1, LTA, LTB, LTF, LURAP1, LY96, LZTS2, MACIR, MALT1, MAP3K7, MAP4K3, MAP9, MAPK1, MAPK11, MAPK13, MAPK14, MAPK3, MAPK7, MAPKAPK2, MAPKAPK3, MAST2, MAVS, MBP, MC1R, MCL1, MCM2, MCOLN2, MDK, MED1, MEFV, METTL3, MITD1, MME, MMP12, MMP8, MPL, MRC1, MSMP, MSN, MUL1, MX1, MX2, MYD88, MYH10, MYO1C, MYOD1, MYOG, NAIP, NARS1, NCKAP1L, NFAM1, NFAT5, NFATC4, NFE2L2, NFIL3, NFKB1, NFKBIA, NFKBIL1, NKIRAS1, NKIRAS2, NKX3-1, NLRC3, NLRC4, NLRC5, NLRP1, NLRP12, NLRP7, NLRX1, NMI, NOD1, NOD2, NOL3, NOS2, NOTCH1, NPNT, NR1D1, NR1H4, NUMBL, NUP62, NUSAP1, OAS1, OAS2, OAS3, OASL, ORM1, OSM, OSMR, OTOP1, OTUD4, OTULIN, OXSR1, P2RX7, P4HB, PADI2, PAFAH1B1, PANX1, PANX2, PANX3, PARK7, PARP14, PARP9, PDCD4, PDCD6IP, PDE12, PDE4B, PDE4D, PDGFB, PELI1, PELI3, PF4, PF4V1, PHB1, PIAS4, PIBF1, PID1, PIK3R1, PLA2G10, PLA2G3, PLA2R1, PLCB1, PLCG2, PLD3, PLD4, PLK1, PLVAP, PML, PNPT1, POLR3A, POLR3B, POLR3C, POLR3D, POLR3F, POLR3G, POU2AF1, POU2F2, POU4F1, POU4F2, PPARA, PPBP, PPP2CB, PPP3CB, PQBP1, PRF1, PRG3, PRKCA, PRKCQ, PRKCZ, PRKD2, PRKN, PRLR, PSEN1, PSMA1, PSMA4, PSMA5, PSMA6, PSMA7, PSMA8, PSMB1, PSMB2, PSMB3, PSMB4, PSMB5, PSMB7, PSMB8, PSMB9, PTGER4, PTGIS, PTK2B, PTPN11, PTPN2, PTPN22, PTPN6, PTPRC, PTPRT, PYCARD, PYDC1, PYHIN1, RAB1A, RAB20, RAB35, RAB5C, RAB7B, RABGEF1, RACGAP1, RAD23B, RARA, RASGRP1, RC3H1, REL, RELA, RFFL, RGCC, RHOA, RIOK3, RIPK1, RIPK2, RIPOR2, RNF113A, RNF135, RNF41, RO60, ROBO1, RORA, RPS3, RPS6KA4, RPS6KA5, RPS6KB1, RRAGA, RSAD2, RTKN, RUFY4, RUNX1, S100A14, SAMHD1, SASH3, SBNO2, SCIMP, SCRIB, SDCBP, SELE, SELPLG, SEMA7A, SERPINE1, SETD2, SETD4, SFRP1, SH2B2, SH2B3, SHANK3, SHARPIN, SHCBP1L, SHFL, SHMT2, SIRT1, SIVA1, SLAMF1, SLAMF6, SLC11A1, SLC12A2, SLC1A1, SLC26A6, SLC2A4, SLC7A5, SLIT2, SLIT3, SMAD4, SMAD7, SMPD1, SMPD3, SNCA, SNX18, SNX33, SNX9, SOCS1, SOCS5, SOD1, SON, SOX9, SP100, SPAST, SPATA2, SPHK1, SPHK2, SPI1, SPN, SPTBN1, SRC, SRF, ST3GAL6, STAMBP, STAT1, STAT2, STAT3, STAT4, STAT5B, STAT6, STING1, STIP1, STK39, STMP1, STOML2, STX4, STX8, STXBP1, STXBP3, STXBP4, SYK, SYT11, TANK, TBK1, TBX21, TCF7, TCIRG1, TCL1A, TGFB1, THBS1, TICAM1, TIGIT, TIMP4, TIRAP, TLR1, TLR2, TLR3, TLR4, TLR5, TLR7, TLR8, TLR9, TMED10, TMEM102, TMEM106A, TMF1, TMIGD2, TNF, TNFAIP3, TNFRSF11A, TNFRSF13C, TNFRSF14, TNFRSF17, TNFRSF1A, TNFRSF1B, TNFRSF21, TNFRSF8, TNFSF10, TNFSF11, TNFSF12, TNFSF13B, TNFSF14, TNFSF15, TNFSF18, TNFSF4, TNFSF8, TNFSF9, TOMM70, TP53, TPR, TRADD, TRAF1, TRAF2, TRAF3, TRAF3IP2, TRAF4, TRAF5, TRAF6, TRAIP, TREM2, TRIM15, TRIM16, TRIM21, TRIM27, TRIM32, TRIM36, TRIM37, TRIM41, TRIM44, TRIM56, TRIM6, TRPM4, TRPV4, TTLL12, TUSC2, TXNDC17, TYK2, UBD, UBE2G2, UBE2J1, UBE2K, UMOD, UNC119, UPF1, USP10, USP27X, USP50, USP8, VAMP3, VIM, VPS26B, VRK2, VSIR, VTCN1, WAS, WBP1L, WNK1, WNT3A, WNT5A, XAF1, XCR1, XIAP, YAP1, YBX1, YBX3, YTHDC2, YTHDF2, YTHDF3, ZBP1, ZBTB20, ZBTB7B, ZC3H12A, ZC3H15, ZCCHC3, ZFAND6, ZFP36, ZFP36L1, ZFP36L2, ZFPM1, ZFYVE19, ZFYVE26, ZYX
Column: jciinsight-8-172658-s010.xlsx-Supplemental_Table_2-Cytokine_Signaling; jciinsight-8-172658-s010.xlsx-Supplemental_Table_2-Migration
Caption: Supplemental table 3

Genes (406): ABL1, ACER2, ACOX2, ACVR1C, ADAM8, ADAMTSL4, ADGRB1, ADIPOQ, AGT, AGTR2, AIFM1, AIFM2, AKR1C3, ALDH1A2, ALDH1A3, ANKRD1, ANO6, ANXA1, APAF1, APBB1, APC, ARHGEF6, ARHGEF7, ARL6IP5, ASCL1, ATF3, ATF4, ATF6, ATM, AXIN2, AXL, B4GALT1, BACE1, BAD, BAG5, BAK1, BARD1, BAX, BCAP31, BCL10, BCL2, BCL2L1, BCL2L11, BCL6, BCLAF1, BDKRB2, BECN1, BID, BIN1, BLK, BMF, BMP2, BMP4, BMP7, BMPR1B, BNIP3, BNIP3L, BOK, C1QBP, C3, CALHM2, CAMK1D, CAPN10, CASP2, CASP3, CASP6, CASP9, CCAR1, CCAR2, CCN1, CD160, CD248, CD274, CD36, CD40, CD40LG, CDKN1A, CDKN1B, CIDEB, CLIP3, CLU, CRADD, CSRNP3, CTLA4, CTNNA1, CTNNB1, CTNNBL1, CTSC, CTSH, CYLD, CYP1B1, DAB2IP, DAPK1, DAPK2, DCUN1D3, DDIT3, DDX20, DDX3X, DEDD2, DFFA, DIABLO, DLC1, DNAJA1, DNM1L, DUSP6, E2F1, E2F3, ECT2, EIF4G1, EMILIN2, EPHA7, EPO, ERCC3, FADD, FAF1, FAM162A, FANK1, FAP, FASLG, FBH1, FBXW7, FCN1, FCN3, FIS1, FLCN, FOXA1, FOXL2, FOXO1, FOXO3, FRZB, G0S2, GADD45A, GADD45B, GADD45G, GAS6, GPLD1, GPX1, GRIN2A, GSDME, GSKIP, GSN, GZMA, HIF1A, HIP1R, HMGA2, HMOX1, HOXA13, HOXA5, HRG, HSPB1, HTRA2, HTRA4, HTT, HYAL2, IDO1, IFIT2, IFNB1, IFNG, IL10, IL12A, IL12B, IL19, IL20RA, IL6, ING3, ING4, ING5, INHBA, INHBB, INPP5D, IP6K2, IRF5, ITGA4, ITGAV, ITGB1, ITGB3, ITM2C, JAK2, JMJD6, JUN, KCNMA1, KLF11, LAPTM5, LATS1, LCK, LGALS13, LGALS14, LRP1, LRRK2, LTBR, LTK, LYN, MAL, MAP2K4, MAP3K10, MAP3K20, MAP3K5, MAPK7, MAPK8, MAPK9, MARCO, MCL1, MEGF10, MELK, MERTK, MFGE8, MFN2, MLLT11, MMP9, MOAP1, MSX1, MT3, MTCH1, MTCH2, MYC, NACC2, NCK1, NCK2, NCOA1, NET1, NEURL1, NEUROD1, NF1, NFATC4, NFE2L2, NGFR, NHERF1, NKX3-1, NLRC4, NME5, NOL3, NOTCH1, NOTCH2, NOX1, NR1H3, NR4A1, OMA1, OSGIN1, P4HB, PAK2, PARK7, PCSK9, PDCD1, PDCD10, PDCD2, PDCD4, PDCD5, PDK1, PEA15, PEAR1, PHB1, PHLDA1, PHLDA2, PHLDA3, PIAS4, PIK3CB, PIK3CD, PINK1, PIP5KL1, PJVK, PLA2G1B, PLA2R1, PLAGL2, PLEKHF1, PLEKHN1, PML, POU4F1, PPP1CA, PPP2R1B, PRKCD, PRKCI, PRKDC, PRKN, PRKRA, PRMT2, PRNP, PRR7, PSEN1, PTGIS, PTGS2, PTPA, PTPN2, PTPRC, PYCARD, QRICH1, RACK1, RAD9A, RAMP3, RAPSN, RARA, RARB, RARG, RASSF2, RBCK1, RBM10, RBM5, REST, RGCC, RHOBTB1, RHOG, RHOH, RIPK1, RIPK2, RNF122, RPP21, RPS3, RPS6KA2, RPS7, RRP1B, S100A8, S100A9, SAV1, SCARB1, SCIN, SCN2A, SCRIB, SEPTIN4, SERINC3, SFN, SFPQ, SFRP1, SFRP2, SFRP4, SHQ1, SIAH1, SIRT1, SIRT2, SKIL, SLC27A4, SLIT2, SMPD1, SOD1, SOD2, SOX4, SPDEF, SPG11, SPHK2, SRPX, STK17A, STK17B, STK24, STK25, STK3, STK4, STPG1, STYXL1, SUDS3, SYCE3, TCTN3, TFAP2B, TFAP4, TFPT, TGFB2, TGFBR1, TGM2, THBS1, TIGAR, TIMP3, TNF, TNFRSF12A, TNFRSF1A, TNFRSF8, TNFSF10, TNFSF12, TOP2A, TP53, TP53BP2, TP53INP1, TP63, TPD52L1, TRAF2, TRAF7, TREM2, TRIM13, TRIM35, TRIM65, TYRO3, UBB, UBD, UBE2Z, UBQLN1, UNC5C, USP27X, UTP11, VAV1, VAV2, VAV3, VDR, VNN1, WNT10B, WNT11, WNT5A, WWOX, XKR8, YBX3, YWHAB, YWHAE, YWHAG, YWHAQ, YWHAZ, ZBTB16, ZC3H12A, ZC3H8, ZNF268, ZNF622, ZSWIM2
Column: jciinsight-8-172658-s010.xlsx-Supplemental_Table_2-Apoptosis
Caption: Supplemental table 3

Genes (710): AAAS, AATF, ABL1, ABRAXAS1, ABRAXAS2, ACSL6, ACTR2, ACTR3, ACVR1, ACVR1B, ADAM17, ADAMTS1, AFAP1L2, AGO4, AIF1, AKAP8, AKAP8L, AKT1, ANAPC1, ANAPC11, ANAPC4, ANAPC5, ANGEL2, ANKLE2, ANKRD17, ANKRD53, ANXA1, APC, APP, APPL1, APPL2, ARF1, ARHGEF10, ARPP19, ASCL1, ASNS, ASPM, ASZ1, ATAD5, ATF2, ATM, ATRX, AURKA, AURKB, AZI2, BABAM1, BABAM2, BACH1, BAZ1B, BCL2, BECN1, BLM, BMP4, BMP7, BOD1, BOLL, BORA, BRCA1, BRCA2, BRCC3, BRD7, BRDT, BRINP1, BRINP2, BRINP3, BRIP1, BRME1, BRSK1, BRSK2, BTBD8, BTG1, BTG2, BTG3, BTG4, BUB1, BUB1B, BUB3, CACUL1, CALM3, CALR, CAV2, CCDC61, CCDC8, CCNA1, CCNA2, CCNB1, CCNB1IP1, CCNB2, CCNB3, CCND1, CCND3, CCNE1, CCNE2, CCNG1, CCNH, CCNI, CCNI2, CCNJ, CCNY, CCSAP, CD28, CDC14B, CDC16, CDC20, CDC23, CDC25B, CDC25C, CDC26, CDC27, CDC42, CDC45, CDC6, CDC7, CDC73, CDCA5, CDCA8, CDK1, CDK10, CDK14, CDK16, CDK17, CDK18, CDK2AP2, CDK4, CDK5RAP2, CDK5RAP3, CDK7, CDKN1A, CDKN1B, CDKN1C, CDKN2B, CDKN2C, CDKN2D, CDT1, CENPA, CENPC, CENPE, CENPF, CENPH, CENPK, CENPS-CORT, CENPT, CENPW, CEP126, CEP192, CEP85, CEP97, CETN1, CHAMP1, CHEK2, CHFR, CHMP2A, CHMP2B, CHMP4B, CHMP4C, CHMP5, CHMP6, CHMP7, CIB1, CKAP5, CKS2, CLASP1, CLASP2, CLSPN, CLTC, CLTCL1, CNTD1, CPAP, CPSF3, CTC1, CTDP1, CTDSP2, CTDSPL, CTNNB1, CUL3, CUL4A, CUL4B, CUL7, CUL9, CYLD, CYP26B1, DACT1, DBF4B, DCTN1, DCTN2, DCTN6, DCUN1D3, DDB1, DDX3X, DIS3L2, DLG1, DLGAP5, DNA2, DONSON, DRG1, DSCC1, DSN1, DTL, DYNC1H1, DYNC1LI1, E2F1, E2F3, E2F4, E2F6, E2F7, E2F8, E4F1, ECD, EDN1, EDN3, EDNRA, EFHC1, EFHC2, EGF, EGFR, EIF4E, EIF4EBP1, EIF4G1, EML1, EML3, EML4, EPGN, EPS8, ERCC1, ERCC2, ERCC3, EREG, ESPL1, EZH2, FAM9C, FANCA, FANCD2, FANCM, FBXL12, FBXL15, FBXL3, FBXL6, FBXL7, FBXO31, FBXO5, FBXO7, FBXW5, FGF10, FGF8, FIGNL1, FKBP6, FLNA, FOXA1, FOXC1, FOXG1, FOXJ3, FOXM1, FOXN3, FOXO4, FSD1, FZD3, FZR1, GAS1, GEM, GEN1, GIGYF2, GJA1, GMNN, GNAI1, GOLGA2, GPNMB, GPR132, GPR3, GPSM2, HASPIN, HECA, HECW2, HES1, HFM1, HINFP, HMGA2, HNRNPU, HORMAD1, HORMAD2, HOXA13, HSF1, HSF2BP, HTT, HYAL1, ID2, IGF1, IGF2, IHO1, IK, IL1A, IL1B, INCENP, ING2, INHBA, INIP, INO80, INS, INSC, INSR, INTS13, INTS3, IQGAP1, IQGAP3, ITGB1, JADE1, KANK2, KASH5, KAT14, KAT2B, KAT5, KATNB1, KCNH5, KDM8, KIF11, KIF14, KIF18A, KIF18B, KIF20B, KIF22, KIF2A, KIF2C, KIF3B, KIF4A, KIF4B, KIFC1, KIFC2, KLF11, KLF4, KLHDC8B, KLHL18, KMT2E, KNSTRN, KNTC1, KPNB1, LAMTOR1, LATS1, LATS2, LCMT1, LFNG, LGMN, LIF, LIG1, LRP5, LSM10, LSM11, LSM14A, LZTS1, M1AP, MACROH2A1, MAD1L1, MAD2L1BP, MAEL, MAJIN, MAP3K20, MAP9, MAPK15, MAPRE1, MARF1, MASTL, MAU2, MBLAC1, MCIDAS, MCM4, MCPH1, MDM2, MECP2, MEI4, MEIOB, MEIOC, MEIS2, MEPCE, MIIP, MIS12, MISP, MKI67, MLH1, MLH3, MNAT1, MOS, MRE11, MRNIP, MSH2, MSH4, MSX1, MTA3, MTBP, MYBL2, MYC, MYH9, MYO16, NAA10, NAA50, NABP1, NABP2, NACC2, NAE1, NANOS2, NBN, NCAPD2, NCAPD3, NCAPG, NCAPG2, NCAPH, NCAPH2, NDC1, NDC80, NDE1, NDEL1, NEK2, NEK4, NEK6, NES, NEUROG1, NHERF1, NIPBL, NKX3-1, NLE1, NME6, NOP53, NPAT, NPPC, NPR2, NSFL1C, NSL1, NSMCE2, NSUN2, NUDC, NUDT15, NUF2, NUMA1, NUP62, NUSAP1, OBSL1, OVOL1, PAFAH1B1, PARP3, PAX6, PBX1, PCID2, PCNA, PCNT, PDE3A, PDGFB, PDIK1L, PDS5A, PDS5B, PHB2, PHF13, PHF8, PIBF1, PIM2, PINX1, PIWIL2, PKD1, PKD2, PKHD1, PKN2, PLCB1, PLK1, PLK2, PLK3, PLRG1, POGZ, POLA1, POLDIP2, POLE, PPM1D, PPP1R10, PPP1R12A, PPP3CA, PRDM5, PRKCA, PRKDC, PSMA1, PSMA4, PSMA5, PSMA6, PSMA7, PSMA8, PSMB1, PSMB2, PSMB3, PSMB4, PSMB5, PSMB7, PSMB8, PSMB9, PSMC3IP, PSMD13, PSRC1, PTCH1, PTPA, PTPN11, PTPN3, PTPN6, PTTG1, RAB11A, RACGAP1, RAD1, RAD17, RAD21, RAD21L1, RAD51, RAD51AP1, RAD51B, RAD51C, RAD54B, RAD9A, RAE1, RANBP1, RB1, RBBP8, RBL1, RBL2, RCC2, REC8, RECQL5, REEP4, RFWD3, RGCC, RGS14, RHOA, RINT1, RIOK2, RNF103, RNF2, RNF212, RNF212B, RPA2, RPA3, RPP21, RPRM, RPS27L, RPS6KB1, RPTOR, RRM1, RRM2, RRM2B, RRS1, RTEL1, RTF2, SASS6, SCRIB, SDCBP, SDE2, SENP2, SETD2, SETMAR, SGO1, SGO2, SHB, SHCBP1L, SHOC1, SIN3A, SIRT1, SIRT2, SIRT7, SKA1, SKA2, SKA3, SKP2, SLC25A31, SLF1, SLF2, SLX4, SMARCA5, SMC1A, SMC1B, SMC2, SMC3, SMC4, SMOC2, SMPD3, SNX18, SNX33, SNX9, SPAG5, SPAST, SPATA22, SPC25, SPDL1, SPDYA, SPHK1, SPICE1, SPIRE1, SPIRE2, SPO11, SPRY1, SPRY2, STAG1, STAG2, STAG3, STAT5B, STIL, STK35, STOX1, STRA8, SUN1, SYCE3, SYCP1, SYCP2, SYF2, TACC1, TACC2, TACC3, TADA2A, TADA3, TAF10, TAF1L, TAF2, TAL1, TAOK1, TAOK2, TAOK3, TASOR, TBCD, TDRD9, TDRKH, TERB1, TERB2, TERF1, TESMIN, TEX11, TEX12, TEX14, TEX15, TFAP4, TFDP1, TFDP3, TGFA, THAP1, TICRR, TIGAR, TIPIN, TM4SF5, TMOD3, TNF, TNKS, TOGARAM2, TOM1L1, TOM1L2, TOP2A, TOPAZ1, TOPBP1, TP53, TP73, TPD52L1, TPR, TPX2, TRIM35, TRIM71, TRIP13, TTC28, TTK, TTLL12, TTYH1, TUBA1C, TUBA3C, TUBA3D, TUBA4A, TUBA8, TUBB2B, TUBB4A, TUBG1, TUBGCP6, UBA3, UBD, UBE2B, UBE2E2, UBE2S, UBR2, UBXN2B, UIMC1, USH1C, USP16, USP2, USP22, USP3, USP37, USP44, USP47, VCP, VPS4B, WAC, WAPL, WASHC5, WDR62, WEE1, WEE2, WNT10B, WNT4, WNT5A, XPC, XRCC2, XRCC3, YTHDC2, YTHDF2, ZFP36L1, ZFP36L2, ZMPSTE24, ZNF207, ZNF268, ZNF324, ZNF655, ZNF805, ZNF830, ZPR1, ZW10, ZWILCH, ZWINT
Column: jciinsight-8-172658-s010.xlsx-Supplemental_Table_2-Mitosis
Caption: Supplemental table 3

Paper: PMC10629812 (part 1 of 2)
